Paper: PMC10809117 (part 5 of 5)
Gene lists read by software from the paper's tables and supplementary files (Rummagene). Names were converted to human gene symbols, whatever the organism studied; row order is not kept.

Column: mmc5.xlsx-Sheet1-Unnamed_70
Genes (569): HDAC1, CELF3, AARS1, DBN1, TP53INP2, CCNE1, VPS8, DARS2, IRX2, CBX4, MIDN, MINDY3, HERC4, DBF4B, SRSF6, POT1, CDK5R1, UBIAD1, PANX2, TPX2, PPP1R21, C6orf141, RBM15B, EXTL2, GFM2, MRM2, CNTROB, C5, GPSM2, PLPPR5, GRPEL1, PHKB, ROR1, PRSS23, PLD6, WDR27, NGLY1, LDLRAD3, TBL1Y, GADD45B, OSR2, YWHAZ, NDRG3, KCTD5, DCLRE1B, IFIT5, ARHGEF25, SOX21, ZMYM1, NPNT, CD44, FRAS1, CPEB2, UHRF2, FRAT2, SYNJ2, RASL11A, FBH1, CTSZ, GNB3, ZNF653, NCAPG2, STK38, RCL1, MBLAC2, PPM1E, INHBB, ARFGAP3, LOC102724428, IRAK4, GTPBP2, SOX11, TMEM260, PBK, TTK, GFAP, PAQR4, MARCKS, RAP1GDS1, SNX18, ATP2C1, ARSD, CKAP4, RABIF, FAF1, ABCA8, YIPF5, ZNF248, P4HA1, ARMCX3, RAB21, DOK5, FBXW4, DMTN, FOXM1, MYADM, GPR27, SLC7A11, GPBP1L1, PGBD4, S1PR1, RNF227, ANKRD27, PTCD3, ZCCHC3, NUP107, COA7, ANAPC7, TRIM48, CORO2B, NHEJ1, YARS1, LOC124900586, SPP1, TXNDC16, BAG1, CNNM1, MEIOC, IRS2, WARS1, WARS2, SOCS2, GAS2L3, SPDL1, FZD1, MED29, BBS2, RHOBTB2, SLC9D1, SANBR, FXN, NIP7, UGP2, BCL7B, SMARCAL1, LONP2, KPNA2, TENT5C, STC2, RTL8B, CBFB, CENPA, RND3, APCDD1, ZNF503, PERP, STRBP, EEF2KMT, RAMP1, DEPDC1B, RASD1, KHDRBS1, SMARCD1, DCN, SMTN, TDRKH, PTCHD1, MACIR, SPICE1, GCLM, METTL4, CREG1, ERMAP, HOXC10, RACGAP1, NCAPG, SCN5A, PTRHD1, PPME1, BECN1, RAB33B, DNMT3B, ERBB2, SRSF8, DGKA, KCTD15, DIP2A, INHBE, TIAL1, TRIB1, SARS1, POLQ, ACTN1, PPP2R5C, BRD8, SPRY2, YTHDF2, PPP2R5D, CAMTA2, ADCY7, DTL, PARP12, BTBD17, NSUN6, ATP1B1, PCDH8, TIMELESS, SMAD1, WDR31, CYRIA, ETFDH, HARS1, CTSV, LTBP1, IFRD1, PTX3, EGR2, PUDP, CCNB2, EWSR1, MAFA, TRIL, ZNF566, NIF3L1, PIGN, DDX17, GJA3, RTTN, RFX5, SPIN3, YPEL1, NCBP1, TLE2, GDAP1, TLCD3A, CHEK2, CNTNAP1, APLN, ZNF777, RSAD2, NID1, DNASE2, TMEM87A, TBC1D31, CDC20, XK, CYP2U1, NUMB, ADM, USP33, SRXN1, DEGS1, CCN2, ANKRD6, AGAP2, ZNF630, KBTBD8, NRP1, DUSP10, FRRS1, GLUL, DUSP12, MOB3B, ALK, EPB41L4B, ADAMTS7, MATN2, TOMM20, MCM3, MMP24OS, VEGFA, COX18, PRPF40B, RHOT1, GCH1, CCNB1, TMEM107, DTWD2, H1-0, PELI2, SPAG5, TPST1, FJX1, RXYLT1, GMPR, TAGLN3, DEPTOR, TIMMDC1, CRYZ, QRICH2, ZBTB2, PLB1, LIG3, OLIG1, GRHL1, LOXL3, HOOK2, PKN3, TROAP, AGO4, LRRC59, AMOTL2, ADAMTS4, ACSF2, CACNB4, PSMD11, KIF14, PEX11A, RHOB, B3GNT5, DZIP3, TRIM41, FASTKD1, NFATC2, JUNB, SEPTIN2, TTC19, DLL3, PLCB3, FUS, DTD2, KAT5, CRTC1, DERL1, TFB1M, TBCK, MRE11, SOWAHC, RGMA, SRSF1, MCTP1, TSC22D2, DDR2, RDH10, XXYLT1, CCDC137, TMEM63B, MX1, TRERF1, TAF6, VLDLR, NEK2, ARG2, DLX3, CHMP1B, AADAT, CDC42EP3, SLC2A3, RUSC1, FOXN4, DUSP6, SMARCC2, OBSCN, CDK1, NUBP1, MTARC1, KIF2C, CSTF2T, TMEM97, TUFT1, CCNG2, CFAP184, APOLD1, HSPH1, SEC61A2, NSD2, CDC6, CCT4, ANKZF1, NBEAL2, TOX, SGO2, SGMS2, KHDC4, EPM2A, CNTRL, OTUD1, KIF18A, ANK1, PHF21B, GBX2, NUDT3, CELF6, HSDL2, CCN3, CXCL12, FAM204A, AP1AR, GPAT3, MANBA, SUGP2, MYRF, TACC3, H4C15, EXOSC6, DIPK2A, ATXN7L2, BCL10, ANO4, CX3CL1, KLF5, SLC1A3, GINS3, SNX1, PLK2, DUSP4, NFKBIA, FIZ1, UBXN8, RAB12, ALDH3A1, TAF5L, ARC, TUBD1, CEP72, ACTG2, SPATS2, PSPH, SEC14L2, EPHX1, SIRAL1, ING3, SACK1D, ELOVL4, TIPE1, CIP2A, ZMPSTE24, POLH, SLC16A3, LANCL2, SLC15A3, MELK, ALPK1, HKDC1, BTG2, SIRT1, OSGIN1, AURKA, B3GALT6, DDX47, SAV1, MINDY1, RNF138, TTC9C, ANKLE1, PPP1R15A, CHD3, DUSP7, NAP1L3, EXO5, IRX6, PXDC1, MEIOB, PMS1, LTA4H, USP28, PARPBP, ZWILCH, CCNE2, NFS1, GBA2, KLF2, STARD10, FAM217B, NSUN3, PLK1, TTC23, ZC3HAV1L, PABIR1, NCAPD2, BBS9, CDC25C, ATAD1, SLC25A53, FAXC, MED26, VGF, PCSK2, ATF5, HLF, ELMOD3, ZFP36L2, WWC1, PRICKLE1, MCM5, TSPAN31, EIF4A2, FAM222A, PLEKHH1, UFM1, FCHO1, RBL2, METTL3, LMO2, IFIT1, PRXL2A, TLNRD1, PRPS2, ARF6, ABHD6, IMPDH2, SPATA2, RAD21, ERF, SHB, DLG4, XPOT, CCND2, FIRRM, TMLHE, TSNAX, SLC33A1, SMOC1, TMEM79, RELL1, NAV2, TYW2, PRMT6, COQ7, HOXD10, CDCA8, CNGA3, BPNT1, KIF1C, NKX3-1, CDCA2, PANO1, CENPI, PCDHGA11, MARS1, RBM3, PELI1, KIF20A, SRSF2, SFI1, EFNB2, NRARP, CDC25A, MTUS1, PHLDA1, EBF3, IRX5, PARVA, CDCA3, CIRBP, UBE2R2, GDF11, LRRC4, GOLPH3, PSRC1, NCOA5, KCNJ2, SRSF5, FBXO43, NRDC, CCN1, G2E3, CCDC3, GDF15, NAA16, RARA, CEP43, ADO, RNF2, CARD8, HEY1, XPO1, BMP7, PRUNE1, DLGAP5, CCNF, PKP4, CLHC1, INPP5F, BUB1, GTSE1, KCNK2, MB21D2, WFDC1

Column: mmc5.xlsx-Sheet1-Unnamed_72
Genes (633): RAD21, EPDR1, SEMA3F, GADD45G, ELOVL2, ZNF823, ZNF222, OSBPL1A, HIC2, CACNB1, SLC44A1, CCNL1, ERO1B, ZNF878, PER2, ZSCAN9, ABAT, PEA15, ZNF441, RASL11A, NDRG3, CRISPLD2, SERTAD1, MOSPD1, SPARCL1, PCDH8, STRBP, FXYD6, POU2F2, RNF227, PPP1R3C, MAFA, ELOVL6, RIGI, STRAP, HSDL2, ZNF14, SCARB2, DSCAML1, ZSWIM6, RFPL4A, ZNF500, BLOC1S6, CCNL2, SOX21, BAIAP2, ZIC3, GM2A, CGGBP1, SKP2, FADS1, MTFMT, TRIM72, PYGL, GPM6A, YWHAZ, RND3, GRPEL1, PAG1, COL6A1, HNRNPK, LATS2, SEMA5A, TSPYL2, CLU, ALKBH1, EN2, TRIB1, SDHC, ZNF710, SLC7A11, MYLIP, RFPL4B, ZNF155, FIGNL2, HIC1, ZNFX1, EIF4A2, DCLK1, NXT2, VAMP1, STRADB, GPC4, SRPX2, RBM48, PIM3, PARP12, CSDE1, TESK2, UVRAG, ATXN7L2, SLC43A2, BCL6, APP, GCNA, AMBN, IRX4, CLCN2, FADS6, CSKMT, NRP2, RAP1GDS1, ZNF10, GNG12, SPACA6, CUL4B, TRIM49, TCF3, WIPF1, MMD, ZNF250, IFIH1, ZNF786, TFAP2C, NABP1, YWHAQ, ZNF17, INPP5E, WDR31, B3GNT5, MRPL42, NUAK2, UROS, IMPACT, PPRC1, ASPH, TIMELESS, RAD23B, MEX3B, IDI1, SPATA2L, BRPF1, CENPI, EPS15, TAF9B, GPSM2, FAM90A1, PHF23, MAPRE1, PTGFRN, ELK3, RBBP7, TMEM209, TOB2, HADHB, IRX1, ERAP2, GSTA4, ENSA, ZNF703, SP6, SSR1, MEIOB, ZNF112, DUSP4, DENND2C, ZC3H12A, THBD, NRDC, ZNF550, MLLT11, PABIR3, ZNF235, DNAJC10, ZNF596, CDK14, SEPTIN2, H2AZ2, C17orf100, FOXD3, PRTFDC1, MED26, RASL11B, MAPK9, ZNF226, CDC42, SMG8, MTHFD1, MED15, MRPS25, DLX2, PICALM, CLIC4, BCHE, NOP2, ZNF835, ALDH7A1, EGR1, ALKBH4, LSAMP, ZNF443, NUCKS1, PCNP, SLC38A1, FAM114A1, TENT5B, RGS2, ID2, ACBD7, CTNNA1, DUSP2, PLK3, PHTF1, ARHGEF9, RCOR3, ZMYND10, BCL10, SLC25A28, PCTP, ZNF281, IGFBP5, TIMP2, PPP1R15A, NEFM, YRDC, ZNF461, TCEA1, TENT5C, GNB3, DUSP7, PNRC1, COL1A2, VTI1B, TRAPPC14, MNT, LYPD3, RMND1, TMEM263, PPP2R5C, INTS10, NRARP, HYCC1, DYM, TSC22D2, IFIT2, THBS2, KYAT3, PWWP2A, PCGF5, CCN1, FGFR3, PHF21B, OSGIN1, ENTPD5, BAALC, RASD1, ZNF263, TTLL11, KBTBD8, ADAM12, BBS9, TUFT1, ZNF746, SYT16, AHCYL1, RAB31, LPL, DAGLB, SEC61A2, CYBRD1, ZNF48, TENM1, ACTR2, AMOTL2, FOS, SDC2, RCL1, CBARP, CALM3, MBNL3, BCL2L11, DACT3, NPPC, ZNF124, IRF1, DUSP1, BCAT1, ZNF844, TXNDC16, ZNF581, SETD3, KANK2, PRMT2, EIF4E3, PLEKHB1, ZNF398, ICAM5, SACK1E, SULF2, RPUSD2, SEPHS1, CCDC127, LZIC, EGR3, SPOCK2, ZNF16, KLF5, ANO4, ZWILCH, GRHL1, PLK2, PKIA, DPYSL2, ZNF3, LRCH4, CITED2, TP53, ACTN2, MLC1, ZNF324, CA2, TXNIP, POLR1C, UNCX, MAFB, ZNF284, TMOD3, XPOT, POLR1E, SNAI1, TNC, ATP2B1, FZD8, STIM1, DTNA, ZNF296, OASL, CARD8, ZNF211, ARRDC4, BCL2, ZKSCAN5, NCAPH, ZNF416, MAP10, ING1, TGFBI, ADAMTS1, ZNF503, PAPOLA, CELF2, MTURN, SLC1A3, ASAH1, TMEM87A, PEG10, UAP1, LOC102724428, COMP, SMG9, IDH1, TRIM49B, MSN, MOB1A, HOXA10, BIVM, ZNF7, ZNF653, MAP3K8, PAICS, GTF2IRD1, RUNDC1, SCG3, NXPE3, HEXIM1, LIN37, TRIM46, FIG4, ACTN1, EXOC8, ZNF627, SPARC, MAP3K14, SCD, FBXO46, RPRM, GSPT2, LCMT2, CCN2, GDAP1, LHFPL3, EGR2, LAMP2, HAND1, CCNG1, DLX3, KIF5C, TARDBP, ARPIN, TLE3, TMBIM6, SLC12A6, CHMP1B, GOLGA7B, ZNF709, ZNF44, ID1, MAP3K20, CBX8, TPD52, IL13RA2, AUNIP, FRAT2, NFKBIE, ZNF132, MIMS2, ZNF662, ZNF200, RCAN3, ZNF225, FSTL1, SLIT2, MMP2, NGFR, MYCN, CACTIN, PRUNE2, DARS2, SETD1B, ATP2C1, TNFSF9, ZSCAN4, PTPRG, FHL1, MX1, MATN2, SPOCK1, GPBP1L1, PER1, RASSF10, PLS1, ZNF433, COA1, MED17, ZIC2, ADM, COCH, IRX2, CBX4, PTPN11, ZNF557, ARL4D, NEUROG2, LITAF, RFX4, EFNA4, VCPKMT, STX7, GPM6B, ZNF274, TEX19, RHOB, POC1B, ZNF555, ZNF664, ZNF770, SPATA2, RPH3A, HLX, TRIM51G, FAM107B, ZNF790, PPM1D, ZNF467, NOP56, GATA2, POLM, TOR1AIP2, PLS3, ZNF764, SERGEF, FOSB, LIMA1, PBK, ZNF136, LIG1, B4GALNT1, CORO1C, OTX1, MAPKAP1, TBX2, ZFP36L2, POLG2, XPO7, MUC3A, DBR1, ZNF256, RIPPLY2, TWSG1, DCTN4, MRPL46, CPHXL, ZNF850, FOXM1, ZNF763, JAK1, ZNF700, RIPK4, CCDC137, CLK1, TRIM13, FEZ1, GADD45B, MCCC2, MELK, BRD1, AP5M1, CCNB2, CDC42EP2, PON2, GPR158, EIF4G2, MAPK7, FRG2C, MSI2, HOMEZ, SGK1, KLHL26, PARS2, ZNF383, JUNB, BTG2, C6orf89, RECQL, NPTX1, SQLE, DIO3, CPE, KLF2, MGAT4A, HRH3, UCHL1, PFN2, FAM193B, IFNGR1, ZCCHC3, COL5A2, NFKBIA, RAP2C, PRIMPOL, SERPINE2, ZNF408, CDC42SE2, MXD1, CDKN2AIP, H3Y2, RASEF, AK2, SLC34A2, ZNF394, ZNF57, LOC124900586, IMPA1, ZNF440, RNF19B, CNN2, ZNF442, HSDL1, DPY19L3, EDARADD, ARC, ZNF564, RSRP1, RTN1, PRAMEF12, ACTR3, NAGA, TOB1, B3GLCT, SEMA3C, CALM1, SV2A, AP1S2, HBEGF, CAP2, TBX21, BACE1, BBC3, LOC124900276, ARMCX3, VBP1, GBX2, ZSCAN22, GNG2, ZNF574, SMAD7, CYTH2, RSAD2, IL18BP, CYB5R5, CHEK2, IFIT1, IRX5, MPP3, GZF1, NUCB1, GOSR2, SOX18, ZBED8L, GCLM, LSMEM1, PLXNA4, SERTAD3, NUP107, ARHGEF6, GPBP1, SIRT1, MYLK, INIP, ELL, MIDN, AXIN2, DR1, NDFIP2, MMP16, ZNF586, NXF1, DDIT4, EIF2S3, ARRDC3, IFIT3, RASGEF1B, ZNF671, YES1, GPNMB, FAM114A2, CPLX2, FBXL12, MAFF, ELL2, RARA, HES7, AKAP8

Column: mmc5.xlsx-Sheet1-Unnamed_74
Genes (1373): FNBP4, TFDP2, NXF1, NAP1L3, SEMA3F, ZNF664, RAD9B, GSDMB, CCND2, HDAC9, GPD2, CEACAM19, EBF3, RABIF, CSRP2, SEH1L, CRTAP, WFDC1, ZMAT3, GPNMB, PROM1, MBLAC2, RAMP1, BACE1, CDKN2AIP, CTSZ, B4GALNT1, ASAH2B, RPP40, DCLRE1B, SLIT2, FBLN5, ZNF333, BROX, NAPB, TAF9B, TMEM167A, EIF3F, SLC35F2, PDAP1, SLC47A1, GCLM, CDC42EP3, NUDT3, CALCRL, RBM5, DAGLB, DLG4, LRRC4, KCND3, TCEAL5, LIME1, GABPA, SGMS2, ADCY7, NBPF19, GSTA4, DUSP6, TMED2, CARD6, CEBPG, MCCC2, RNF19B, ZNF630, ICAM5, WIZ, HERC4, FGFR3, DAZAP2, ZNF844, FUS, UHRF2, HOMER1, STRIP2, WDR90, CHEK2, NREP, TTC19, SOD2, MDM2, RRM2B, FOXN4, YEATS2, SUSD5, HOXA1, MOSPD1, RTN4, C19orf44, ZNF226, REEP1, MAP3K14, PTCHD4, CNOT7, TRPV1, CSMD2, ZNF709, GVQW3, COQ7, SMTN, KDSR, KDM3A, MYLK, SETDB1, RCBTB2, RAP2C, EFNA5, STX7, ZBTB7C, DTWD2, NSG1, MSANTD2, ADGRG1, ZMYND11, SLCO4A1, MACROD2, CDCA7L, PRUNE1, STARD5, DZIP1L, PRKD2, DHFR, ERBB2, MAP6, BCAN, ZNF57, KDM5B, DNAJB12, ACTG2, IL13RA2, LIAS, TMEM106B, LEPROTL1, MPP3, ADM2, PPP3CA, UBE2G2, NDUFAF7, ACAD9, COPS8, ZSCAN26, DOK5, SLC41A2, PRMT6, MERTK, RTN1, ZNF891, ATP1B1, CSGALNACT2, ARMCX1, ACTL8, ABCC8, HS6ST2, CPLX1, COMP, DDX31, SIRAL2, PANX2, IFIT5, CAMK2A, MAP3K12, TRPC7, TSPAN14, FIGNL2, LRCH3, PLEKHB1, EWSR1, P4HA1, NKX3-1, AADAT, BCAT1, PSEN2, GCNA, MSN, YJU2B, ARSD, ANKZF1, PEG10, GADD45B, RPE65, TGFA, MNT, ABCE1, TPD52, ENO3, TMEM65, AMT, BORCS7, FAM171A1, DTNA, IFNAR2, DNHD1, TRAF2, CBX4, CDC20, ZDHHC9, PPP6C, LMNB1, TBC1D22B, RGS2, FXYD6, SKP2, CCNL2, AARS2, ZNF467, TMEM97, SEMA6C, YPEL1, PLA2G12A, BBOX1, SSR1, ROR1, PLS3, NUCKS1, BRD3, PGBD4, ZNF263, ZNF536, DNASE1, EIF2D, ID1, SOX18, DERL1, GDPD3, CCNA1, ZNF461, LOC124900276, PPRC1, RRAGD, BFSP1, NFKBID, DNMT3B, RASD1, TP53AIP1, GPM6A, ZNF555, DIRAS3, MMAB, SPOCK1, RDH10, SLC25A34, ZIC3, ATF5, PLK1, MRAP2, SALL2, AGAP2, TSPAN12, PLK2, SDC2, DCTD, ZSCAN12, SMAD1, DUSP12, NXPE3, LIPA, ZNF878, XK, ARSB, BMAL1, EFNA2, DIO3, GOLM1, ZNF135, SAV1, DIS3L, ZNF266, NAIF1, GNB1, PKN3, CISD2, CCDC9B, OAS2, ASAH1, STOM, ZNF548, MNX1, LANCL2, AJUBA, ALDH3A1, PLXNB3, ST18, ZNF770, ZCCHC4, CD44, PRELID3B, SPPL2A, TSPYL2, LIMCH1, ERAP2, INIP, FADS1, ZNFX1, FHL1, ASL, PRTFDC1, CPM, DDAH1, GABBR2, EFCAB13, SLC44A1, FAM20B, YWHAG, CSDE1, CSPG5, ZNF691, PRMT2, VCPKMT, TBC1D32, RFPL4B, APP, LZIC, PIP4K2A, UVRAG, TUBGCP6, UBE2N, TMEM17, NXT2, RUNDC3B, TMSB4Y, AGO4, SP6, TYW2, NUBP1, PGRMC2, ABAT, DUSP1, LPP, DTL, CEP41, CDC6, IL1RAPL2, ZFP91, ZNF132, CAV2, PRDM16, REPS2, VASH2, TMOD1, CASP3, CADM1, GFRA1, EPHX1, TRIQK, CAMTA2, PDIK1L, IFITM10, TENT4A, FBXW4, ANKLE1, CLTCL1, MARCHF5, ACSF2, MOB1A, MLC1, CD47, STS, FZD3, PLEKHH1, GNAI1, CEP76, NR1D2, COL6A1, SPTSSA, MRPL30, ENPP1, SPRED1, TSPAN3, CNNM4, IMPDH2, RBM3, U2AF2, ANXA7, NKAIN3, ZNF222, BUB1, BBC3, CPLX2, VTI1B, CDC25C, LRCH4, GALNT1, NAV3, PCDH8, HBEGF, EBF1, CRLS1, BST1, ACTBL2, SMIM15, ZNF211, AKAP10, PSRC1, PHF21B, KCNIP1, MED17, PGGT1B, POLG2, PCMTD2, DENND2C, TSLIG3B, NFIB, SLC6A6, LSAMP, CALM1, TWSG1, DLGAP5, TTC23, DEPP1, NBPF11, NYNRIN, RNF138, H2AZ2, GTPBP2, UFC1, QDPR, VMA21, EIF4A2, PRKACB, CRTC1, RMND1, ALDH5A1, ZNF3, PAK3, BZW1, EIF4E3, CHD3, MED26, ENSA, CXCL12, SYT6, SHCBP1, SEMA3C, SAP25, NBPF14, ERMAP, F8, RCOR3, TNC, SMAD7, SPOCD1, TNFRSF11A, ETS1, TSPAN13, SPACA6, INTS6L, SRSF1, NT5C2, CORO2B, NFKBIZ, NUDT11, NRP1, HOMEZ, RABGAP1L, KIF2C, KPNA2, CCNB2, XYLT2, KRT7, MINK1, PAFAH1B2, NAA16, RNF141, RNF13, PGS1, YWHAZ, ARRDC4, NDRG4, NOM1, NDFIP1, H3Y2, NEUROG2, ARHGEF25, ACTR3, HIC1, BAG1, ZNF514, MARCKS, NBPF12, FCHO1, NOL12, SNX1, PCCA, SPARC, CCNF, DR1, SAPCD2, NSMAF, IMPACT, CFL2, SEMA4B, MYLIP, PDCL3, ISL2, NDUFA10, TRIM9, AARS1, TOB2, CORO1C, DEPTOR, GAP43, ATP2B1, PRSS23, ELOVL2, ZNF790, DYNLL2, RFPL4A, WDR26, PLXNA4, NUDT21, ZNF419, YIPF6, ASTE1, PTGDS, ZNF239, ABCC5, PCGF5, HECW2, LEFTY2, P4HB, GBA2, INHBB, BIVM, VXN, GTF2IRD1, LRRC8A, PCDH10, PIGX, PTP4A2, MANBA, GBE1, GLMN, OASL, MCM5, TXNIP, FOSB, CCDC57, DARS1, MTMR2, FAM204A, ZNF695, CDC42SE2, KLHDC8A, PARVA, RAB21, CYP2U1, SLC16A3, UFM1, CCNE2, LMO3, KCNK2, EPDR1, FIRRM, RNF152, LRRC59, MAP2K6, SLC2A13, MINDY2, MEIOC, PHYH, MAOB, PELI2, PGF, MUTYH, KCNJ2, C6orf62, THEM4, MAGEE1, SLC15A3, MAFA, DTD2, BTBD17, ZNF560, METTL3, TMBIM6, PROX1, ADAM12, GPC4, MRPL42, DIP2A, SOCS6, MAMDC4, EPB41L4B, NPS, SPAST, CEP72, PRKCSH, TMEM33, IGFBPL1, NIPAL3, ATP6V0E2, RAB22A, FRRS1, MACROH2A1, RTTN, C11orf58, MAPRE1, ECHDC1, EGR3, UBL3, FAM222A, SRSF6, CACTIN, TNFRSF1B, MMD, UFL1, ZC3H10, ERGIC1, GBGT1, RASEF, TEX19, TRAPPC14, ZNF79, ATF7IP2, PPFIA4, VBP1, CACNG4, ZKSCAN5, SOX11, PHTF1, RPH3A, TP53, EIF4G2, DLX3, ZNF169, RAD23B, UBAP1L, WIPF1, TBCCD1, BRPF1, SLC26A4, SLC39A8, HES7, KCTD15, ATP1A3, TCTA, GADD45G, SNAI1, STMP1, TENT5B, MCM6, SYT16, ZNF70, PLPPR5, NCOA5, HARS1, KRABD2, LOC124903759, STARD9, EIF2B4, ZNF763, CRAMP1, POLQ, TTC9C, AXIN2, BAALC, ELMOD3, CDH6, MTURN, NUP42, REEP3, BCL2L12, BPNT1, AMBN, NFS1, MKNK2, KYAT3, CSKMT, DLX2, BCORL1, ZBTB26, SERINC3, CD24, RBM20, LRTM3, SPICE1, ZBTB17, NQO1, PLEKHG5, GNL3L, FBXO4, TMEM170B, ULK4, MARS1, CCDC93, CHRAC1, HJURP, ZNF746, ABCA5, GLO1, LASP1, ENDOD1, PBXIP1, IST1, PODXL, B3GNT5, RBBP7, WWTR1, ACER3, GPR158, ERO1B, FXN, CD164, ATL3, C1orf21, CBARP, COPG1, LAG3, ZNF550, TSLIG3A, EPM2A, RAB27A, DNAAF9, PLCB3, IKBKE, TAF5L, ZNF235, DCTN4, MSH2, NETO2, KITLG, RAB3IP, ZNF418, KCNJ8, XBP1, RIMOC1, RASSF2, MBNL1, CREG1, SLC26A6, SLFN12, ACTR2, JPH3, MTHFD1, CITED2, MAGI1, CMYA5, ZC4H2, CCNT2, FAM90A1, LOXL3, PEMT, FUCA2, MAPK9, GNG12, TMEM209, EFNA1, GM2A, SEMA6A, SLC25A46, MIMS2, LSMEM1, NSFL1C, ZNF442, TMEM79, SERPINF1, CNOT9, LOC124900986, CRISPLD2, PAXBP1, TCAIM, LIPT2, ZNF337, VOPP1, PAQR4, DCLK1, RCAN3, SMYD2, USP14, PAPOLA, FRG2C, TOMM20, NPTX1, NEFM, ZNF69, RNF34, LRP11, PKIA, SAYSD1, SPAG7, KIF24, TRIM46, RLF, KYAT1, HM13, ZNF432, CDCA3, CMBL, NCALD, RHOT1, LRAT, F2RL2, MAPRE2, TIMP2, AMMECR1, ZSCAN21, SPSB4, BECN1, HSPA2, CHODL, ZNF112, COTL1, CAB39, ARF1, GTF2A1, KMT2B, SUGP2, SEC22B, MAPK4, KIF18B, PI4K2B, FOXRED2, ARF4, FZD1, ZNF284, MBOAT1, TACC3, ZNF296, BCL2, NXPH1, SERTAD3, KIF20A, PHLDA1, RNASEH1, USPL1, C2orf42, PRPS2, RXYLT1, CALHM6, SLC25A28, CDC42EP2, ZNF397, NOP2, BCL2L2, ZNF574, OAT, RO60, ANAPC13, DPYSL3, B3GALNT1, EML2, PLAAT3, CAMK2N2, MTTP, CLCN2, ALPK1, PSMB2, PYGL, NECAB1, TDRKH, ZC3HAV1L, LOC124905135, RNF11, PLEKHG3, SFXN3, ZNF552, MED28, UROS, MDM4, DDIT4, KDELR2, SPG7, ADI1, SPIN4, CCNL1, CGN, TRIL, CIRBP, ZNF223, ATIC, FIBIN, MLLT11, TMED10, CALB1, CNTROB, ZNF879, GSN, ZNF14, INPP5E, ZNF671, ING3, FRMPD3, MAMLD1, ATAD1, PPM1H, CKAP4, MXRA7, ZMPSTE24, SPRED2, NLGN4X, INSIG1, PEX26, YWHAB, ARHGAP45, EIF1AX, NR6A1, AIF1L, EGF, MBNL3, TARDBP, SULF2, ST8SIA1, PIF1, KLHL8, CSNK2A1, MAP3K8, RPRM, ABHD6, RMI2, ZNF224, TESK2, ABHD17C, RAB30, KARS1, USP45, IDH1, EMC10, SCN8A, SET, ZNF814, NRP2, GDAP1, GLE1, ZNF225, CTNNA1, RAB11B, PWP1, SFI1, CDC42, HERPUD1, SRXN1, PRICKLE1, ADAMTS4, PSMD11, DESI2, SLC17A7, HOXB13, GHITM, COX18, ZNF7, TIPE1, CEPT1, MAGEH1, GYPC, PBLD, MMP2, H1-0, FGF9, MCM3, RTL8B, FAXC, LYPD6, SERPINB8, NUS1, CAV1, LRRC8C, PCDH9, C3orf62, HROB, NUP50, PELI1, AGBL3, ARL1, GPR75, ARL4D, PRKAR1A, PERP, NRARP, SLC9B2, CCNG1, LYRM2, REEP5, RGS20, ZNF557, SPOCK2, PDPN, CINP, MED29, SEC14L2, GOLPH3, LRIG3, PTCD3, PICALM, PCNA, NUCB1, WHRN, PSME3IP1, COL22A1, PEA15, BMPR1A, ARL2BP, ARRDC3, RIOX2, EEF2KMT, TLE2, SFRP1, UBE2J1, EGR1, FBXO7, ZNF416, ZNF816, CA2, SMAD2, RASL11B, LAPTM4B, SPIN1, SGCB, RTL8C, ADAMTS1, TMT1B, SEMA5A, MTARC1, PTRHD1, DCX, IL18BP, SPON1, THBS2, CCNG2, KLHL4, AK2, HSD17B12, TMEM260, LOC124900214, GNB3, SLC35F1, WDR27, ZNF700, H4C15, B3GALT6, RARS2, BID, TSNAX, TRERF1, TMEM132B, FBXL2, PLXNA3, ANXA2, OGA, SUFU, CLU, TMCC3, PCBP2, PCTP, CBX3, PARVB, GMPR, METTL8, PAG1, MSI2, TRIP10, CENPV, JUNB, EID1, SLC2A3, CMPK1, ZNF841, UBIAD1, YY1AP1, LOC124900217, UAP1, LPAR3, GPM6B, HMGCS1, LHFPL3, CNKSR1, IRX1, APCDD1, ZSCAN20, MAP1LC3B, PTTG1IP, TMTC2, GPR12, AURKA, FRMD4A, PCNP, WEE1, TBCK, BPNT2, CNGA3, KMT5A, ZKSCAN3, CYP51A1, ARL15, SNX10, CYBRD1, UCHL1, PRAMEF12, TMEM107, DUXB, ANKRD27, PPP1CB, OLIG2, ZNF343, CCN1, ZNF48, TRIM72, KIF5C, CHAF1B, PM20D2, MGAT2, IDS, CAPZA1, CBFB, ZC3H12A, RSRP1, OLIG1, ZNF398, ACP1, GLIPR2, TRAM1, ST7, ZCCHC24, BLOC1S6, EIF2S3, ANXA4, ZNF850, ZNF250, TMEM168, POLM, COL9A1, LGALS3, ITGB8, DBF4B, SHROOM2, SEPTIN2, TAGLN3, NUDT15, ZNF440, KHDC4, NTSR1, UBE2D4, RIC8B, SUMO3, TMEM109, POLR1C, FCHSD1, YIPF5, C1orf94, POGLUT3, SLC36A4, RAD52, HELQ, CEL, CEP43, NYAP1, ZNF121, EPHX4, GCH1, CDCA7, MUC3A, CAPZB, SPAG5, SVIP, TGDS, CCN3, RIPK4, SACK1D, TGFBR1, ARHGEF39, FABP7, SETD1B, SQLE, CAPN2, IDI1, CPE, VRK2, LIN37, SPRED3, NRBP2, GNG2, CDCA8, RELL1, BMX, ZCCHC8, UPRT, ZNF639, AP1AR, COL27A1, ZNF808, ZNF625, ZSCAN4, SEZ6L, ASS1, SGK1, ZNF823, KHSRP, PTX3, DPYSL2, TMEM192, RAB12, PPME1, APLN, ZNF136, DNASE1L1, ZNF627, DSTN, GDF15, VEGFA, OTUD3, DCPS, VAMP1, TNFSF9, LIG1, TLCD3A, ASXL1, CTNNBIP1, ZNF485, ENTPD5, BLMH, KIF27, ING1, MAST1, HLF, C5orf34, TIRAP, UHRF1, ZNF202, ANGPTL1, ZDHHC20, EZH1, STC1, ARC, ZNF44, ARF6, ZNF133, XXYLT1, EXOSC6, ADCY8, YWHAQ, TIMP1, JMJD6, CCDC3, AMOTL2, LHFPL2, DDX6, LDHB, BRD8, STRADB, ZNF274, FAM107B, FBXL12, RPA2, KLHL2, ZNF839, CCNB1, NSUN6, LOX, VLDLR, PTMS, CDCA2, ELAVL1, FIGNL1, SDHC, ARPIN, GNPNAT1, FAM193B, PRKAR2A, ZNF500, ZNF549, ADO, LYRM9, CELF2, TMEM237, ZNF701, PTGR1, TMX4, TLE3, ZNF441, CACNB1, RCCD1, NUMB, ANXA1, INHBE, TROAP, OGFOD3, FAM13A, NIPSNAP2, APOLD1, NUAK2, ZNF383, GJA3, MRFAP1, MYRF, STRAP, TBX21, EMP1, CYB5B, LRIG2, TOX, HNRNPK, RFPL4AL1, RBM15B, LDLRAD3, EFNB2, SCG3, QRICH2, ATP8B3, USP21, ALKBH1, ACTA2, REV1, HOOK2, PON2, ZSWIM1, RAB9B, SEC31B, ANAPC15, GATAD2A, TFB1M, TEAD3, TRNT1, GARIN1A, GPBP1, DENND4B, RASSF3, SMOC1, NCBP2, ICA1L, CPHXL, SEPHS1, PRXL2A, SLC34A2, WWC1, NSUN3, ZNF101, ZNF564, KHDRBS1, GRHL1, DHX34, PRPF40B, RHOBTB2, PCSK1N, PTDSS1, SOX6, FAM227A, GRIN2D, PDIA3, SIRAL1, RTF2, PHLDB3, POLH, PCSK2, BEAN1, CYP1B1, STC2, MOB3B, SIN3B, SCD5, TUBD1, APOL6, WSB1, CCT6B, FBXO25, VGLL3, PAQR3, ZFC3H1, SLIT3, TMEM263, LOXL1, TRIM49B, GUCY1A1, PML, TM9SF3, ZNF433, CENPA, TP53INP2, ABHD10, SRP9, ISCA1, BMP7, LITAF, SC5D, EFNA3, GZF1
